Source: Rummagene, which extracts columns of genes from supplementary tables. Genes are given as human symbols even where the study used another organism, and not in the table's order.

Genes (206): AKT3 ANGPTL2 ANK2 AP1S2 ARHGAP32 ARHGAP8 ATP2C2 AXL AZGP1 BCAS1 BGN BICC1 BNC2 C1R C1S CALD1 CAV1 CAVIN1 CD2AP CDC50B CDH1 CDH11 CDH2 CDK14 CDS1 CEACAM5 CEACAM6 CHN1 CLDN3 CLDN4 CLDN7 CLEC2B COL15A1 COL5A2 COL6A1 COL6A2 COLEC12 CORO2A CSRP2 CXADR CXCL12 CXCR4 DCN DDR1 DDR2 DPYSL3 DSE DSG2 DSP ECM2 EFEMP2 EHF ELF3 ELMO3 ENPP2 EPB41L4B EPN3 EPS8L1 EPS8L2 ERBB2 ERBB3 ESRP1 ESRP2 EVI2A EXPH5 EZR FA2H FAM174B FAP FBLN1 FBN1 FGFR3 FGL2 FLRT2 FN1 FUT2 FUT3 FXYD3 FXYD6 GALE GAS1 GDF15 GFPT2 GIMAP4 GIMAP6 GLYR1 GMDS GPM6B GPRC5A GREM1 GRHL2 GZMK HDHD3 HEG1 IGF1 IGFBP5 IL10RA IL20RA INAVA IRF6 ISLR JAM2 JCAD JUP KRT18 KRT7 KRT8 LAD1 LHFPL6 LOX LRRC1 LSR LY96 MAF MAP1B MAP7 MAPK13 MEOX2 MFAP4 MLPH MMP2 MOXD1 MPDZ MPZL2 MRC1 MS4A6A MST1R MUC1 MYH10 MYL9 MYO5C MYO6 NAP1L3 NQO1 NUAK1 OCLN OLFML2B PALM2AKAP2 PCOLCE PDGFC PDZRN3 PERP PKP3 PLEKHO1 PLLP PLN PLPP2 PLS1 POF1B PPL PSCA PTGDS PTGIS PTK6 PTPRC PTPRF PTX3 RAPGEFL1 RGS2 RNF128 RUNX1T1 S100P SACS SAMSN1 SCNN1A SFRP1 SFRP4 SH3YL1 SLC2A3 SLC44A4 SLC67A1 SLIT2 SOBP SPAG1 SPARCL1 SPDEF SPOCK1 SRGN SRPX STAP2 STYK1 SYNM TACSTD2 TAGLN TCF4 TFF3 TJP3 TMC5 TMPRSS2 TMPRSS4 TNC TNS1 TOM1L1 TRPC1 TRPM4 TTC39A TUBA1A TUBB6 TUFT1 TWIST1 VCAM1 VSIG4 WWTR1 ZCCHC24 ZEB1 ZFPM2
Column: mmc3.xlsx-EMT_diffSig-Table_S2_Differential_expression_EMT_genes_in_CTC_and_epithelial_PDAC

Genes (155): ACTR1A AFF4 AKAP9 ANO6 AP2B1 APEH APRT ARHGEF12 ARPC4 ASAP1 ATG4B ATG5 ATG9A BCL2L13 BLOC1S6 BRD8 CAMTA1 CARD19 CARD8 CASP4 CBLL1 CCNDBP1 CCNL1 CD46 CD59 CD74 CDC42 CFDP1 CHURC1 CKLF CLIP1 CLU CMC2 COA8 COPE COX20 CYB5R3 DAB2 DCAF6 DCAF8 DCLRE1C DEK DGUOK DMTN DPP7 EIF3G EPB41 ERAP2 ERCC1 FBXO7 FHL1 FLNA GMFG GMPR GNAS GPR108 GSK3A GUCD1 GUK1 HLA-A HLA-B HNRNPA2B1 HSPA9 IFRD1 IGF2BP2 IL2RG IL6ST ILK INPP5K IRF1 IRF9 ITGB1 JKAMP LSM12 MARK3 MBNL1 MEIS1 METTL22 MICOS10 MPP1 MRPL33 MSRB3 MTMR3 MYL6 NAPA NDUFA3 NDUFS2 NFIX NPEPPS NQO2 NT5C3A OGT OSBPL9 PCSK6 PDCD4 PHC3 PHF21A PPP6R3 PSMA4 PSME2 PTMA PTTG1IP RABGAP1L RAD23A RBM39 RDH11 RESF1 RHOC RIGI RNF10 ROGDI RPL3 RPN2 RPS27L RSRP1 SEC62 SELENOF SH3BP2 SKP1 SLC25A39 SMARCE1 SNAP23 SNX6 STAT6 STX16 SYK TATDN1 TBC1D13 TBPL1 TCEA1 TCF25 TCF3 TCP11L2 THAP5 TMBIM6 TNFSF10 TPGS2 TPT1 TRA2B TRAPPC4 TRIP12 TSSC4 UBXN2B UPF3A USP33 UXT VCF1 WASHC3 WNK1 XPO7 YPEL3 ZFAND2B ZNF207 ZNF260 ZNF655
Column: mmc5.xlsx-SE-Unnamed_1

Genes (24): ADAM9 ANP32E ASAH1 BCL2L13 CMC2 CS DDX3X EPB41 FAXDC2 KLRF1 NEDD8-MDP1 NFIX PABPC1 PSMA4 RAP1B RMC1 RSRC1 SELENBP1 SOAT1 SSB TCF3 UBE2F WDR45 ZNF655
Column: mmc5.xlsx-MXE-Unnamed_1

Genes (346): AARS1 AASS ABHD11 ACP6 ACTR3 ACY1 ADM ADSL AGT AKT1 ALDH3A2 ALG10 ALS2 ALS2CL ANK2 ANKRD13D ANTXR1 AP1G2 AP3B2 APTX ARHGEF40 ARID5A ASAH1 ATG4D ATXN2L BAZ2A BBS2 BDH2 BMI1 CANT1 CARS2 CASP2 CAST CD247 CDK11A CDK2 CDK5RAP3 CEP104 CEP128 CEP131 CEP290 CEP350 CFP CIAO1 CIRBP CLCN7 CLK4 CLN3 CLPP COG2 COQ10A COQ6 COQ8A CORO1A CPNE1 CPT1B CREBZF CSNK1D CSNK2A1 CSTPP1 CTNND1 CTSA CTSF CTSZ CUL7 DAPK1 DCAF13 DCTN2 DDX20 DDX23 DDX39A DDX3X DDX41 DENND4B DGKA DGKZ DHX38 DIMT1 DLG1 DMKN DNMT1 DPAGT1 DPH7 DPP9 DRC4 DSN1 DUSP22 DYNC1H1 DYNC1I2 EEF2KMT EFEMP2 EIF3G EIF3I ELP1 EMD ENTREP1 ERBB3 ERCC2 ETFDH ETHE1 EWSR1 FAHD2A FAM50A FBXO7 FSAF1 GALT GBF1 GBP2 GCDH GET4 GGA3 GIT1 GLA GLUD1 GLYR1 GMPPA GNLY GON4L GPAA1 GPATCH2L GPD2 GPS1 GRHL1 GRK2 GSTK1 GTF2F1 GTF3C2 H2AZ1 HAAO HAUS5 HDAC10 HDAC6 HECTD3 HEXA HIRIP3 HNRNPA2B1 HNRNPH3 HSD17B4 HSP90B1 IARS1 IDE IFITM3 IL2RG ILK IMPDH2 INTS11 ITGA2B JTB KDM5B KDM6A KIFBP KIZ KLC2 KLHDC2 KMT2C KPNB1 LAS1L LDHD LIMS2 LIN37 LMNA LRP8 LRPPRC LSR LTA4H MAN1B1 MAP2K7 MARS1 MCAM MCRIP2 MED13L MEI1 METTL5 MITD1 MKS1 MOCS2 MPIG6B MPPE1 MRPS22 MT1E MTA1 MTG1 MTHFR MYD88 NAA25 NAGK NARS1 NCKIPSD NDRG2 NECAP1 NELFCD NGDN NIP7 NISCH NKTR NMRK1 NOL3 NOL8 NOP2 NOP56 NPEPPS NPM1 NPRL2 NR2C1 NSMAF NUP88 OFD1 OLFML3 ORC2 OS9 OSBPL2 P2RX4 P4HB PABPC4 PAN2 PCBP4 PDHB PER1 PFKL PGAP1 PHGDH PI4KA PISD PLK3 PLXNB1 PMM1 PMPCA PNP POLG POLR2E POR PORCN PPIG PPIL2 PPP2R2A PREB PRR11 PSEN2 PTCD3 PTGES2 QARS1 QTRT1 RANGRF RASSF4 RBCK1 RGP1 RHOT2 RIOK1 RMND5B RND1 RNF126 RNF213 RNF214 RPAIN RPL13A RPL19 RPL37A RPS27 RSRP1 SCFD1 SCN1B SEC24C SFI1 SGCE SGSM3 SH3BP2 SHISA5 SHMT2 SIRT7 SLC15A3 SLC2A3 SLC4A1 SLC7A6OS SMARCC2 SMPD4 SMTN SNRNP48 SNX14 SORD SPG11 SPOCD1 SRP54 SRSF5 STAMBP STAT2 STAT3 STRADA SUN1 SUOX SUPT7L SYTL1 SYVN1 TAF1D TBK1 TCF4 TCOF1 TDRKH TGFB1I1 TGFBI TGOLN2 THAP7 THOC6 THOP1 THUMPD1 TINAGL1 TJP2 TMC8 TMEM141 TMEM208 TMEM94 TPP2 TRIM28 TRIM33 TRPT1 TSC1 TSC2 TTC19 TTLL3 TUBGCP2 U2AF1L4 UBAP2 UBE3A UBXN4 UCKL1 UNC13D UNC45A USE1 USP11 USP16 WDR19 WDR62 XPO1 YARS1 YJU2B ZBED11 ZC3H14 ZDHHC13 ZDHHC5 ZDHHC6 ZFAND1 ZFC3H1 ZFYVE19 ZMYM5 ZNF181 ZSWIM7 ZSWIM8
Column: mmc5.xlsx-RI-Unnamed_1

Genes (91): ACSL4 AGTPBP1 APRT ARG1 ARHGAP4 ARMCX4 BLM C1orf162 CAMTA2 CCDC15 CCNF CD177 CNOT2 COG4 CPEB4 CREBBP CYP1A1 DDX19B DDX3X DERL1 DHPS DNAJC4 DPAGT1 DTNBP1 DYNC1I1 ETAA1 FAXDC2 FUBP1 GAK GBGT1 GMFB GNAS GPAA1 HLA-A HNRNPA2B1 ILK INPP5E KANSL2 KANSL3 KDM5B KDM5C KIDINS220 LMBRD1 LRRK2 LRSAM1 MGRN1 MYL6 MYO15B NAP1L4 NDUFA5 NDUFS2 NME1 OPTN PEX10 POP4 PPP4C RAD23A RBM8A RIPK1 RIPOR2 RPS6KA3 SCFD1 SCYL1 SECISBP2 SERF2 SGCE SLC39A13 SLC43A1 SLTM SMPD4 SNX14 SON SPG7 SRPK1 STAT3 STXBP2 SZT2 TCF3 TENT2 TRA2A TRAF3IP3 TRAP1 TTC19 UBE2D3 WDR45 ZC3H12A ZDHHC17 ZGPAT ZNF317 ZNF746 ZUP1
Column: mmc5.xlsx-A3SS-Unnamed_1

Genes (73): ABCD4 APAF1 ARID4A ARIH2 ATG4D C12orf57 C2CD3 CCNDBP1 CDK5RAP3 CEP78 CHD1L CLEC16A CLK3 CRELD1 CTBP1 CTSA DAB2 DPAGT1 EIF3K ERBIN EXOSC1 FLNA GLA GMPPA HAUS5 HEXA HNRNPA3 HNRNPH3 IL32 ITGB1 LARS1 MAEA MAN2A2 MAT2B MATR3 MRE11 MTAP MTO1 MYL6 MYO9A NDUFAF7 NDUFS2 NDUFV1 NELFCD PLEKHB2 POLR2F PPP2R2A PROSER3 PSMA4 PTMA RNASET2 RPS3 RSRP1 SDR39U1 SLC1A3 SLC25A19 SPG7 SSBP1 TACC2 TBC1D20 THAP5 TMEM175 TMEM67 TSC1 TSLIG1 UBE2N UBE3A USP32 WDR74 WDR91 WRAP53 WTAP ZWINT
Column: mmc5.xlsx-A5SS-Unnamed_1

Genes (21): BBS2 CD247 FLNA HLA-B IFITM3 IL6ST ITGA2B ITGB1 LMBRD1 MCAM MPP1 P4HB PGAP1 PI4KA RND1 SGCE SLC1A3 SLC2A3 SLC43A1 SLC4A1 UBE2D3
Column: mmc6.xlsx-cell_surface_isoORFdat_FilDup-Table_S5_Spliced_event-related_ORF_regions_in_cell_surface_proteins

Paper: PMC10869908
